Paper: PMC9219149
Gene lists read by software from the paper's tables and supplementary files (Rummagene). Names were converted to human gene symbols, whatever the organism studied; row order is not kept.

Column: 12916_2022_Article_2408.nxml--Unnamed_1; 12916_2022_2408_MOESM1_ESM.docx-0-Table_S1_The_discovery_lacunar_stroke_PWAS_identified_7_significant_genes; 12916_2022_2408_MOESM1_ESM.docx-9-Table_S10_SNPs_located_within_1_Mb_of_each_of_the_7_proteins_with_the_lowest_p-value_for_association_with_lacunar_stroke
Caption: The PWAS identified 7 genes (ICA**1**)  The discovery lacunar stroke PWAS identified 7 significant genes, of which 5 were found in the confirmation PWAS, and all 4 replicatedGeneCAND2ICA1LALDH2MADDMRVI1CSPG4aPTPN11a
Genes (7): ALDH2, CAND2, CSPG4, ICA1L, IRAG1, MADD, PTPN11

Column: 12916_2022_2408_MOESM1_ESM.docx-4-Table_S5_The_PWAS_of_neuroticism_integrating_the_neuroticism_GWAS_N_390_278_with_ROS_MAP_human_brain_proteomic_and_genetic_data_N_376_using_FUSION
Caption: The PWAS identified 7 genes (ICA**1**)  Additional file 1: Table S1. The discovery lacunar stroke PWAS identified 7 significant genes. Table S2. The PWAS of ischemic stroke integrating the ischemic stroke GWAS (N = 60,341) with ROS/MAP human brain proteomic and genetic data (N = 376) using FUSION. Table S3. The PWAS of large-artery atherosclerotic stroke integrating the large-artery atherosclerotic stroke GWAS (N = 6,688) with ROS/MAP human brain proteomic and genetic data (N = 376) using FUSION. Table S4. The PWAS of brain microbleeds integrating the brain microbleeds GWAS (N = 3,556) with ROS/MAP human brain proteomic and genetic data (N = 376) using FUSION. Table S5. The PWAS of neuroticism integrating the neuroticism GWAS (N = 390,278) with ROS/MAP human brain proteomic and genetic data (N = 376) using FUSION. Table S6. The PWAS of BMI integrating the BMI GWAS (N = 681,275) with ROS/MAP human brain proteomic and genetic data (N = 376) using FUSION. Table S7. The PWAS of WHRadjBMI integrating the WHRadjBMI GWAS (N = 694,649) with ROS/MAP human brain proteomic and genetic data (N = 376) using FUSION. Table S8. The TWAS of lacunar stroke integrating the lacunar stroke GWAS (N = 7,338) with CMC human brain transcriptome and genetic data (N = 452) using FUSION. Table S9. The lacunar stroke TWAS verified 1 significant gene. Table S10. SNPs located within 1 Mb of each of the 7 proteins with the lowest p-value for association with lacunar stroke
Genes (72): AAGAB, ACYP1, ADCY9, AMPH, ATG7, B3GLCT, BOLA1, CACNA2D2, CALU, CAPG, CDH13, CDK18, CISD1, CNNM2, CNTN5, CSDC2, CTNND1, CZIB, DCAF6, DCC, DEPTOR, DNAJC10, DNM3, EFR3A, EMB, EPHB2, FAIM2, FARP1, FASTKD5, FHIP2B, FLOT2, GPX1, GSS, ICA1L, KCTD10, LMBRD1, LMTK1, LYRM9, MADD, MMAB, NDUFAF2, NEK4, NUDCD1, ORC4, P2RX7, PACSIN3, PANK2, PANK4, PDIA3, PML, POR, PRKCA, RAB27B, RBBP9, RGS6, SGTB, SH3GL1, SHMT1, SLC25A12, SLC30A9, SLC7A8, SPRYD4, STX4, TAOK3, TECPR1, TGOLN2, TKT, TMEM106B, TMEM160, TMEM25, TMEM33, UBE3B

Column: 12916_2022_2408_MOESM1_ESM.docx-5-Table_S6_The_PWAS_of_BMI_integrating_the_BMI_GWAS_N_681_275_with_ROS_MAP_human_brain_proteomic_and_genetic_data_N_376_using_FUSION
Genes (391): AAGAB, AAK1, AAMDC, ABCB9, ABCC8, ABCG2, ABHD12, ACE, ACOT8, ACP1, ACP6, ACSF3, ACTR1B, ADA, ADAP1, ADCK1, ADCY3, ADCY9, ADD1, ADHFE1, ADK, ADPGK, AK4, AK5, AKR7A2, AKR7A3, AMPD3, ANPEP, ANXA3, AP3D1, APIP, APMAP, APPL2, ARHGEF25, ARL2BP, ARL3, ARNT2, ASPHD1, ATG7, ATG9A, ATP13A1, ATP13A2, AUH, AVEN, B4GALNT1, BCL2L13, BCS1L, C2CD2L, C3orf18, C5, CACNA2D3, CACNB3, CAMLG, CANX, CAPG, CARM1, CARMIL1, CARS2, CAST, CBR1, CCDC127, CCDC92, CDC42BPB, CENPV, CEP41, CERS1, CHMP1A, CHORDC1, CISD2, CLN5, CMPK1, CNNM2, COMT, COQ5, COQ6, COX7A2L, CPNE3, CPS1, CPT1A, CRK, CRTAC1, CRYZ, CSAD, CSDC2, CSE1L, CSPG4, CTNND1, CTSB, CTSZ, CYB5R3, CYBRD1, CYP7B1, CYSTM1, DAGLB, DBT, DCPH1, DCXR, DDAH1, DDX51, DENND2B, DEPDC5, DGKG, DGLUCY, DGUOK, DHODH, DHRS11, DHX38, DLG1, DNAJC11, DNM1, DOC2A, DPYSL4, DPYSL5, ECHDC1, EEFSEC, ELAPOR1, EML2, EML4, ENDOG, EPHB2, EPM2A, EPS8L2, ERAP1, ERO1A, ETFA, ETFB, ETFRF1, EXOG, FAHD2B, FAM114A2, FAM171A1, FAM177A1, FAM221A, FARP1, FARS2, FBP1, FDX2, FHIP2B, FSCN1, FUT8, FXN, GALC, GALT, GATD1, GBA2, GCAT, GFRA1, GGPS1, GLO1, GLRX5, GMPR, GNAQ, GOLGA3, GOSR2, GPRIN3, GPX1, GRID1, GRWD1, GSDME, GSTM1, GSTM2, GSTM4, GSTM5, GSTP1, H1-0, HAAO, HARS2, HINT1, HINT3, HIP1R, HSD17B12, HSD17B4, ICA1L, IDUA, IFT27, IGFBP2, IGLON5, ISLR2, IST1, ITGAM, KCTD21, KCTD5, KIF21B, KIFBP, LACTB2, LANCL1, LARS1, LGALS3, LHFPL2, LMOD1, LMTK1, LNPEP, LRP4, LRPPRC, LRRC8A, LRRC8B, LUZP1, LY6H, LYRM4, MACF1, MADD, MAP4K5, MEAK7, MGARP, MICAL1, MIPEP, MISO1, MKRN1, MKRN2, MMS19, MPI, MRAS, MRGPRF, MRPL9, MRS2, MTAP, MTRF1L, MX1, MYO6, MYORG, NAE1, NASP, NDUFAF1, NDUFS1, NECAB2, NEK4, NENF, NFU1, NFXL1, NHERF2, NLRX1, NOS1, NQO1, NRBF2, NRP1, NT5C3A, NT5DC3, NUAK1, NUB1, NUCB2, NUDCD3, NUP210, OLA1, OXNAD1, PACS1, PANX1, PCYT1A, PDE2A, PDIA3, PDLIM4, PDPR, PDXDC1, PEPD, PGP, PGS1, PIK3CD, PIP4K2A, PLCB3, PLCL1, PLEKHA1, PMPCB, PNMA8B, PNPO, POR, PPAT, PPCDC, PPID, PPP2R5C, PPP5C, PPTC7, PRICKLE1, PRKN, PSMA8, PSMB4, PSMD9, PTGR1, PTGR2, PTGR3, PTPN11, QTMAN, RAB23, RAB27B, RAB29, RABEP1, RASA1, RASA2, RASAL1, RASGRF1, RCHY1, RCN1, RDH11, RELCH, RFT1, RGS6, RIMOC1, RNF141, RNPEP, RPA1, RPA2, RPAP1, RUFY1, RWDD1, SAMD4A, SARM1, SAT2, SDHA, SDHAF4, SELENBP1, SENP8, SERGEF, SERPINF1, SFXN3, SGTB, SH3GL1, SIDT1, SIRAL1, SIRPA, SIRT3, SLC17A6, SLC22A23, SLC25A11, SLC25A12, SLC30A9, SLC44A2, SLC6A17, SNX19, SNX32, SPAG7, SPRYD4, SRR, SRSF9, STAT6, STAU1, STMN4, STX4, SUCLG1, SUGP1, SULT1A1, SULT1A2, SV2C, SYNE1, SYNM, SYTL2, TBCE, TDRKH, TESC, TGFBRAP1, TGOLN2, THOP1, TMA16, TMEM120A, TMEM160, TMEM163, TMEM25, TMTC4, TNFAIP2, TOM1L2, TP53I3, TPPP3, TRAF3, TRAP1, TREX1, TRIM47, TRIM65, TRMT61B, TRPT1, TTC19, TTC38, TUBA4A, TXN, TXNDC5, TYK2, TYW5, UBQLN4, UFL1, ULK3, UMPS, UQCR10, USP47, VAV3, VPS13C, VPS35L, VPS36, VSTM2B, VWA8, WBP2, WDFY1, YEATS4, YOD1, ZC3HAV1, ZMPSTE24

Column: 12916_2022_2408_MOESM1_ESM.docx-6-Table_S7_The_PWAS_of_WHRadjBMI_integrating_the_WHRadjBMI_GWAS_N_694_649_with_ROS_MAP_human_brain_proteomic_and_genetic_data_N_376_using_FUSION
Genes (241): AAGAB, AAMDC, ABCB9, ABHD6, ACOT7, ACP1, ACSF2, ADCY3, ADSL, AMACR, AMPD3, ANXA5, AP3D1, ARHGAP21, ARHGEF10, ARL3, ARNT2, ASAH1, ASAP2, ASPHD1, ASRGL1, ATP13A1, ATP13A2, AUH, B3GAT3, BCS1L, C2CD2L, C3orf18, CALU, CAMKK2, CAMLG, CAND2, CAPG, CAPN2, CARM1, CARMIL1, CARS2, CCDC92, CDH13, CENPV, CHL1, COA1, CORO1C, CORO7, COX11, CPNE8, CRAT, CS, CSAD, CSPG4, CTSB, CYBRD1, CZIB, DAAM1, DBR1, DCPH1, DCUN1D2, DCXR, DEPTOR, DGKQ, DHRS11, DISP2, DLD, DLG1, DNAJB1, DNM3, DPYSL5, DUS2, ECH1, ECHDC1, ECI1, EFNA3, EHD4, EIF2B3, EIF2B5, EMB, EML2, ENDOG, FAM120B, FAM162B, FARSB, FDXR, FHIP2B, FLAD1, FLNC, FOXRED1, FSCN1, GANAB, GATD1, GBA2, GIMAP4, GIMAP8, GMPPB, GOPC, GOT2, GPX1, GRK5, GSTP1, HARS2, HHATL, HINT3, HIP1R, HLCS, HTT, IDH3A, IDUA, IFT122, ISOC1, ITGAM, IVD, JMJD7, KIAA1217, KIF21B, KYAT3, LACTB, LACTB2, LLGL1, LRPPRC, LRRC8A, LUZP1, LY6H, LYRM2, LYSMD2, MAN2C1, MAP1S, MECR, MELTF, MGMT, MICAL3, MKRN2, MOXD1, MPI, MTHFR, NADK2, NANS, NCOA7, NDUFS1, NEK4, NENF, NHERF2, NIPSNAP2, NIT1, NLRX1, NME1-NME2, NMRAL1, NOSTRIN, NRBF2, NRP1, NSF, NT5C, NT5C2, NT5C3B, NUB1, NUCB2, NUDT6, OLFM2, PACSIN2, PAFAH1B2, PALM2AKAP2, PCK2, PCMT1, PDE4C, PDIA4, PDLIM2, PFKFB3, PGAM2, PGS1, PITPNC1, PLCB3, PLCG1, PLCL1, PLD1, PLEKHA6, PLXND1, PML, PNKD, PNMA8B, PPCDC, PPOX, PRKCD, PSMB3, PTPMT1, RAB24, RAB27B, RAB5C, RABEPK, RASAL1, RCN1, RETREG2, RFT1, RGS6, RMDN3, RNH1, RPAP1, RPE, RWDD1, SEC14L2, SGTB, SH3PXD2B, SHMT1, SLC24A4, SLC25A12, SLC25A22, SLC44A2, SNAP47, SNUPN, SNX19, SPAG7, SPRYD4, SUGP1, SUSD5, SWAP70, SYNM, TBC1D13, TGOLN2, TKT, TM7SF2, TMCC2, TMEM120A, TMEM163, TMEM175, TOM1L2, TPD52, TPPP3, TRAP1, TREX1, TRIM47, TRMT11, TSTD1, TTC19, TTLL12, TXNDC5, TXNL4A, TYW5, ULK3, UROS, USP8, VASN, WBP2, WDSUB1, WIPI1

Column: 12916_2022_2408_MOESM1_ESM.docx-7-Table_S8_The_TWAS_of_lacunar_stroke_integrating_the_lacunar_stroke_GWAS_N_7_338_with_CMC_human_brain_transcriptome_and_genetic_data_N_452_using_FUSION
Genes (7): CARF, CCND2, CENPQ, FAM117B, ICA1L, NBEAL1, ULK4
